Gene lists read by software from the paper's tables and supplementary files (Rummagene). Names were converted to human gene symbols, whatever the organism studied; row order is not kept.

Genes (28): CXCR4, ALOX5, BTG2, NCF4, ADRA2B, SHBG, NR3C1, SOD2, TOP2B, IL5, EDN1, AR, MTNR1B, UGCG, ATP1A1, SHH, ADRA1A, NFKB2, COX5A, HSD17B1, CALB1, IGF1, NFATC1, ESR1, VDR, ANXA1, RARB, CNR1
Column: 5191362.f5.xlsx-Sheet1-Unnamed_4
Caption: Table S05: Data of compound target - RA target network  Click here for additional data file

Genes (33): ANXA1, GAA, ESR1, ADRA2B, DNMT3B, ALOX5, MTNR1A, ADRB2, NR3C1, RAC1, FGF1, CYP19A1, NPPB, HTR2A, EDN1, PF4, PTK2B, SOD3, ESR2, FOXP3, SUMO1, IGF1, CALB1, PTGS2, AR, KL, RET, ITGB2, ADORA2A, CNR2, TNF, EDNRA, CNR1
Column: 5191362.f5.xlsx-Sheet1-Unnamed_5
Caption: Table S05: Data of compound target - RA target network  Click here for additional data file

Genes (33): RAC2, NR3C1, ALDH1A2, BDKRB2, ALOX5, CNR2, ELANE, VDR, IGF1, HRH4, MUC2, SOD1, CREB1, ESR1, FOLR1, CRP, AKR1B10, SOAT1, CNR1, CHGA, PPARG, GRIK4, ADORA2A, CACNA1S, PGR, HMGCR, ABCA1, NOS1, PADI4, SEC14L2, LEP, ADRA2B, PDE3A
Column: 5191362.f5.xlsx-Sheet1-Unnamed_6
Caption: Table S05: Data of compound target - RA target network  Click here for additional data file

Genes (32): SOAT1, AURKA, RAC2, BDKRB2, PTPN2, FADS2, NR3C1, ADORA2A, ADRA2B, ADRA1A, PCYT1A, VDR, PTGS1, ABCA1, PAK1, NCF2, HTR2A, PTGS2, SEC14L2, RNASE3, RARA, APOE, PGR, GC, CNR2, ARHGEF2, KL, AR, SHBG, C3, ESR1, TLR4
Column: 5191362.f5.xlsx-Sheet1-Unnamed_7
Caption: Table S05: Data of compound target - RA target network  Click here for additional data file

Genes (27): COX8A, SOD2, ESR1, BDKRB2, CNR1, DHFR, RARG, ADRA2B, NR1I2, SHBG, SEC14L2, ADRA1A, PGR, CHKA, RHO, ITGAL, CNR2, HTR2A, PPARG, FAS, ABCA1, NFKB1, SELE, HDAC9, HRH4, NR3C1, NCF1
Column: 5191362.f5.xlsx-Sheet1-Unnamed_8
Caption: Table S05: Data of compound target - RA target network  Click here for additional data file

Genes (22): FGFR1, SOAT1, CFTR, ABCC2, ALDH1A2, SLC5A7, ALOX15, NR1I2, PTGS1, TNF, PPARG, ABCA1, BDKRB2, TH, CYP19A1, NCF2, VDR, AR, ESR2, ABCB1, ESR1, GATA3
Column: 5191362.f5.xlsx-Sheet1-Unnamed_9
Caption: Table S05: Data of compound target - RA target network  Click here for additional data file

Genes (20): ASPA, SOAT1, ALOX15, MTNR1B, BDKRB2, PTGS1, SCD5, MPO, EGLN1, CNR2, ADRA1A, ADRA2B, ADRB2, TACR2, PML, ESR2, ALDH1A1, TH, NR3C1, RARB
Column: 5191362.f5.xlsx-Sheet1-Unnamed_10
Caption: Table S05: Data of compound target - RA target network  Click here for additional data file

Genes (19): PPARG, CHAT, CACNA1S, TNF, CALR, IKBKB, CNR2, SLC22A1, MIP, NR4A2, GC, SCD5, MAPK9, PGR, VEGFA, SULT2A1, CYBB, SEC14L2, ABCG2
Column: 5191362.f5.xlsx-Sheet1-Unnamed_11
Caption: Table S05: Data of compound target - RA target network  Click here for additional data file

Genes (20): PTGS2, MAPK14, NCF1, TP53, CDC42, ALOX15, ESR1, HOXA5, ABCC2, HTR2A, PTPN2, ADRB2, PGR, CNR2, ADRA2B, F2RL1, CYP17A1, PPARG, SEC14L2, NR1I2
Column: 5191362.f5.xlsx-Sheet1-Unnamed_12
Caption: Table S05: Data of compound target - RA target network  Click here for additional data file

Genes (18): MT-CO1, NFKB1, SOCS1, CDH11, TNF, VCAM1, ALOX15, ESR1, ESR2, PPARD, ADRA2B, AKT1, RARB, IL2, EDNRA, HBA1, LILRB1, TPMT
Column: 5191362.f5.xlsx-Sheet1-Unnamed_13
Caption: Table S05: Data of compound target - RA target network  Click here for additional data file

Genes (18): SCGB1A1, SEC14L2, AR, RARB, PRKN, ALDH1A3, GHRL, ITGAV, ADRA2B, FABP3, NR1I2, WNT10B, CYBB, TYMS, NFKBIA, ESR1, FOS, RET
Column: 5191362.f5.xlsx-Sheet1-Unnamed_14
Caption: Table S05: Data of compound target - RA target network  Click here for additional data file

Genes (18): TLR4, SOAT1, SNAI2, TNF, LRAT, PDE3A, ESR2, FADD, SERPINE1, GPT, TRPV1, FADS2, CNTN2, PTGS2, ATF2, PTGS1, RET, ADRB3
Column: 5191362.f5.xlsx-Sheet1-Unnamed_15
Caption: Table S05: Data of compound target - RA target network  Click here for additional data file

Genes (16): FADS2, TNFSF11, ALDH1A2, RPS6KA3, MPO, HIF1A, CCL2, ADRA1A, KCNA3, FGF4, BAX, NR1I2, AR, FOLR2, HTR2A, VDR
Column: 5191362.f5.xlsx-Sheet1-Unnamed_16
Caption: Table S05: Data of compound target - RA target network  Click here for additional data file

Genes (12): ALDH1A2, MAPK9, LXN, SHMT1, HMGCR, VCAM1, TTPA, CALM2, ITGAV, FOS, ALDH1A1, SNCA
Column: 5191362.f5.xlsx-Sheet1-Unnamed_17
Caption: Table S05: Data of compound target - RA target network  Click here for additional data file

Genes (11): TACR2, CHUK, VDR, PML, PGR, CCL3, ADRB3, MAPK9, PTPN2, MTNR1A, CYP1A2
Column: 5191362.f5.xlsx-Sheet1-Unnamed_18
Caption: Table S05: Data of compound target - RA target network  Click here for additional data file

Genes (10): IHH, PTPN2, NR3C1, IL10, CYP17A1, SHMT1, APOA2, HTR2A, PLA2G1B, F2
Column: 5191362.f5.xlsx-Sheet1-Unnamed_19
Caption: Table S05: Data of compound target - RA target network  Click here for additional data file

Genes (10): NFKB1, ALDH1A3, INS, ANPEP, EDA, NR3C1, JUN, PTGS2, HYAL2, FABP3
Column: 5191362.f5.xlsx-Sheet1-Unnamed_20
Caption: Table S05: Data of compound target - RA target network  Click here for additional data file

Genes (11): BMP2, PGR, HSD11B1, DNMT1, SNCA, HBA1, CAT, SLC16A4, FABP3, RARA, TNF
Column: 5191362.f5.xlsx-Sheet1-Unnamed_21
Caption: Table S05: Data of compound target - RA target network  Click here for additional data file

Genes (10): SLC16A3, ABCC2, TNF, CYP17A1, TAC1, S100A8, SERPINH1, PTGS1, HIF1A, IL1B
Column: 5191362.f5.xlsx-Sheet1-Unnamed_22
Caption: Table S05: Data of compound target - RA target network  Click here for additional data file

Genes (10): PDE4D, IL13, ABCC2, CCL5, CALM3, SPARC, AR, ITGAV, PPARA, MT-CO2
Column: 5191362.f5.xlsx-Sheet1-Unnamed_23
Caption: Table S05: Data of compound target - RA target network  Click here for additional data file

Genes (10): SNCA, NAMPT, PDE4A, APOA2, CDKN1A, ITGAV, LRAT, SLC25A12, AKT1, INS
Column: 5191362.f5.xlsx-Sheet1-Unnamed_24
Caption: Table S05: Data of compound target - RA target network  Click here for additional data file

Genes (8): NR4A3, HDAC1, IL1B, NFKB1, APOA2, PTGS2, PPARA, FGF2
Column: 5191362.f5.xlsx-Sheet1-Unnamed_25
Caption: Table S05: Data of compound target - RA target network  Click here for additional data file

Genes (8): SIRT1, ABCC8, PRKN, GDF5, NAMPT, FGF4, PTGS2, HTR2A
Column: 5191362.f5.xlsx-Sheet1-Unnamed_26
Caption: Table S05: Data of compound target - RA target network  Click here for additional data file

Genes (8): HYAL2, GAS6, PLA2G1B, P4HB, FGF4, RARG, GPRC5A, AR
Column: 5191362.f5.xlsx-Sheet1-Unnamed_27
Caption: Table S05: Data of compound target - RA target network  Click here for additional data file

Genes (8): IKBKB, ESR1, ATIC, GPRC5A, DHODH, TP53, SNAI2, EPHB1
Column: 5191362.f5.xlsx-Sheet1-Unnamed_28
Caption: Table S05: Data of compound target - RA target network  Click here for additional data file

Genes (7): BAX, CALM1, GCG, SLC52A2, TRPV1, IFNG, SNCA
Column: 5191362.f5.xlsx-Sheet1-Unnamed_29
Caption: Table S05: Data of compound target - RA target network  Click here for additional data file

Genes (6): ITGAL, IKBKE, PDE4A, INS, PTGS1, S100A8
Column: 5191362.f5.xlsx-Sheet1-Unnamed_30
Caption: Table S05: Data of compound target - RA target network  Click here for additional data file

Genes (1310): SNW1, CTSH, CACNA1C, CDH5, HTR3E, OXER1, ADRA2A, ADIPOQ, IL1B, ARX, IGF1, SLC27A1, JUNB, DMTN, CBR3, KCND1, CNTNAP4, DNM3, TOP2A, STRBP, GHSR, REST, ETHE1, ELANE, GRK3, EDN1, CDK5RAP3, EPM2A, TSPO, COL27A1, HBA1, FCER1A, SDK1, GPD1L, NHERF1, OXTR, BDKRB2, CLN3, CKMT1A, HOXA5, SMO, FNDC5, CDK5R2, CHRNA3, SUV39H1, SDHAF2, NR3C1, ATF3, GPER1, CHDH, NEUROD6, GRIK5, GPR55, SMAD7, SELE, GATM, SLC16A7, ASCL1, SCN11A, SSTR2, GRK2, FNTA, ACSS1, ATP2B2, FUS, KCNA1, SLC16A8, FADD, SCN1A, MBD2, CPT1A, BCKDHA, GET3, PAK1, DTYMK, SHBG, CRBN, CDC20, ABL1, F12, P3H1, ALOX15B, DLX5, FOS, SERPINB7, SLC13A2, RIC8A, GPT, NFKBIA, GHRH, ARL13B, TOP2B, GPT2, CASQ2, CYP19A1, TRPM3, AARS2, CASQ1, PSME3, CDK5, ABCB4, GNA12, NLGN1, HTR3C, PPP2CA, TNF, TOR1A, HTR1E, TRPA1, COX8A, ESRRG, PPARD, MYLK, DMPK, ARRB2, RBP3, ALDH1A1, CHKA, RXRG, CLN8, SHOX2, HSD11B1, GABRB2, RDH14, METRNL, GLRX, APLP1, TYMS, SCD, HRH4, SEC14L3, HELT, HAS2, AGXT2, ADH1A, DPYS, CACNG2, RAC2, SIGMAR1, SCN2A, AZIN2, AR, ENTPD5, ACE2, ADORA2B, SLC25A1, MGLL, GNA15, FBP1, GPR143, HPCA, CACNA2D1, CHRNB2, MMP24, CTNNA2, OSBPL8, CRHBP, GABRE, PARP10, RS1, PARK7, ADH1C, NTRK1, TNR, RLBP1, CHRNA6, ATIC, CCM2L, RNF207, PDE3A, SUCLG2, TBXAS1, PIK3C2A, SRD5A2, AOC1, SOD3, PRKAG3, MUC2, AGXT, C3, COLQ, TP53, SIX3, SLC35G1, ATF7, NEUROD2, CYP51A1, GRK4, CHRNA2, FGF10, SLC6A3, SCN3A, MTTP, NAPRT, SFPQ, MT3, TUBA1C, FBXO45, DNAJA3, AKR1B10, PDE4D, PRSS12, PRKAG2, AVPR1A, ATF6, MLXIPL, SLC1A3, EGLN2, GABRG2, CYP17A1, DHRS2, KCNA3, FGF2, SLC25A10, ADCY5, ADCY1, DPYD, CRY2, CHRNA10, DNMT3B, SLC16A2, KCNE5, ABCG1, PAIP2, AKR1C3, KCNK4, APAF1, GRIK2, IKBKB, ALDH3B2, GATA4, COX6A2, ORM1, MDK, CHGA, NPR3, ATAT1, RDH8, ARAF, TRPV1, SRD5A3, EPS8, DMGDH, KCNH2, ANO3, GABRA2, DAGLA, LPCAT1, CHRNA9, DLD, TYR, BCHE, TCF3, MPO, PDE4A, CMPK2, IL10, NEFL, NCF2, ADCY3, NR1H3, HACL1, HTR5A, SQOR, TPH1, TSPAN2, SOD2, P3H3, TTPA, HRH1, KNG1, NFKB1, SUOX, PHKG2, CYP27A1, AGTR1, SLC25A5, SLC8B1, ABHD5, NR2F6, GANC, AURKA, KCNJ3, DNMT3A, RAC1, THRA, UBE2B, ROCK1, TACR3, GLRA1, ALDH1A2, SLC17A7, NLGN3, HDAC1, ELOVL7, SLC18A3, STX1A, AKR1C4, CPLX2, SRGAP2, SULT2A1, S100A9, PDE10A, HSD17B8, SP1, PAXBP1, KCNB1, SCN9A, MAPK8IP2, HTR4, UNC13A, RGS4, CHD7, TYK2, KISS1, GABRG3, GANAB, GRID2, HSD17B2, GNG2, DHDH, SLC29A1, GCG, RDH11, PHYKPL, RXFP3, NR2E1, CACNB2, PRKN, CFAP20, FAS, GRIN3A, AQP8, SLC18A1, TBPL1, KAT2B, GJA1, MTMR4, PPP3CB, NT5C2, MYL2, TUBA3E, CLIC6, GRIN2B, HTR2C, CACNB1, GNA13, TPO, ABCB1, GJA5, RAC3, ADORA3, SLC8A1, CETN2, KANK2, GPD1, CYP2E1, ANXA13, SLITRK6, GALC, GJD4, RAB3GAP1, ATF5, IDH1, GABRP, SLC9A1, CABP1, PRKCA, LHCGR, NODAL, LAMC3, EPX, MAGI2, MYO5A, SIRT2, AVP, MAPK14, HTR1A, GPRC5A, GRIN3B, KCNJ1, CDC42, SLC6A4, PLOD3, DLL1, ADM, DGKA, P2RX1, SNAI1, ELOVL3, SLC38A7, PGRMC1, STUB1, PTGIS, CACNA1G, P3H2, NQO2, GDF5, CFTR, JAK3, DOCK5, HTR7, MYOD1, OPN3, MEX3C, POU1F1, ACVR1B, RAPGEF3, OPRK1, RNASE4, SLC52A2, INHBA, AGT, DLG1, EPO, CREB1, CHRNA4, CALR, ABCC9, LXN, SERPINE2, MGMT, SOCS1, SLC1A4, TUBA1B, NUFIP2, CHRM1, PKD2, F2, HDAC4, SLC29A2, SLC36A1, ACOT4, RDH13, SERPINE1, NPY2R, BBS4, IRX5, PNPLA2, NHERF2, CYP4F11, RELN, PIAS3, EPHB1, COX6B1, GPM6B, NR4A3, CYP2R1, GAL3ST1, AK9, SLC25A12, HRC, ANAPC2, SNTG2, BCL11B, CACNA1B, KCNH6, TAC1, PTGER4, ACAT1, NCOA3, PPARG, PDE3B, CALM2, KCNH7, DHRS3, CRH, DNMT1, SUGCT, HPRT1, SLC34A1, TNNI3, TUBA8, PAWR, BBS2, CACNA1H, RCAN2, CTSG, P2RX3, TPMT, HMBS, ADRA1A, FLOT1, ABAT, PPARA, PCYT1B, KCNA4, CACNA1S, BMP2, SYK, CALB1, SLITRK5, PER2, GFI1, SUV39H2, KCNC2, ACSL1, MAPK9, HOPX, SACS, ADA, CAT, EIF2AK1, MPL, SPTBN4, P2RY1, CKB, PLIN5, B4GALT1, TAAR1, GFAP, CHRNB4, GAPDHS, HTR6, PCYT1A, SLC8A2, SLC6A2, ARRDC3, SLC25A13, EPHA4, KCNJ10, ARRB1, SLC22A1, HMGA2, ANPEP, GNAS, SLC3A2, TNK2, RET, SCN4A, AKT1, GPBAR1, RPS6KA3, NRXN1, IYD, ZNF219, P2RX7, MT-CO3, OCA2, RNASE8, FGF23, SLC7A8, CKM, TP53I3, AGMAT, FABP6, WLS, HEG1, S100A8, F2RL1, TUBA3C, NDUFC2, XBP1, POU3F2, RAB8B, KAT2A, PHOSPHO1, NPR1, ZNF536, GAMT, MTNR1A, ACVR1, SUPT20H, OXT, P4HB, EDN2, PTGS1, GABRA4, CACNG1, CEND1, ADRB3, TUBB6, PKP2, RPL7A, YBX3, ATP13A2, VKORC1L1, AFG3L2, ALDH3B1, KCNJ6, ATP2B4, NEFH, CD36, SLC16A6, SV2A, RNASE2, COX7C, DHODH, LARP4B, CBR1, KCNJ8, NF2, FOXP2, SORCS3, SERPINH1, DHTKD1, HTR2B, RDH5, JAK2, GNAT2, ASPA, CYGB, COX5B, CHRFAM7A, CCR7, SPR, EDN3, DVL1, CDK5R1, PNKD, GHRHR, NCKAP1L, SLIT2, JDP2, SFXN5, PALM, CNR2, IGF1R, PDE9A, EMX2, RARG, EGLN3, ETFDH, NPY1R, NAE1, SEC14L2, HDAC9, RTN4, GABRQ, COX5A, CDKN2A, ELOVL1, SPARC, CNTNAP2, PKLR, RAB3A, SLC18A2, CNST, SUMO1, TUBB2B, ANK2, GGCX, GNA14, FADS2, SNAI2, ABL2, FYN, EDNRB, CRYZL1, LRRC4B, CDH11, KCNA7, GRIK3, RARB, TUBA4A, CYP11A1, JMJD6, OPN4, PLCB1, RNASE1, HCN2, MAOB, ANO1, CACNA1D, HRH2, HACL2, LAMB2, AGRP, ALOX15, PKP3, PDGFB, OXCT1, CAV1, PLOD1, NPAS3, INS, CHRNA5, DRD4, SCN1B, KCNIP2, PADI4, ADRA1D, DRGX, KL, ASPH, PCSK9, UNC13B, FBXO32, PTEN, NCF4, ACSS2, KCNJ9, ACTN3, SEC14L4, EPHX2, CETN1, PLCG2, ELOVL4, NOTCH1, CRYM, CHRNB3, GNAL, SLC22A6, SDHD, NEDD4L, DRD1, LCT, NFIB, FGFR1, NT5M, KYNU, CRHR1, PDE5A, GRIA3, ALDH3A1, HSP90AA1, OGFOD1, COLGALT2, NRG1, ALDH2, EDA, WNT11, USP46, DNM2, ATP1A1, AKR1D1, NFX1, MT-CO2, AARS1, CBR4, CRLF1, COLGALT1, GABRA3, SHANK3, RIC8B, GUCY1B1, BDH1, CRP, JUN, ITGAL, PLD1, PKM, FGF4, FGF8, NAMPT, SDHC, MECP2, PROP1, CYBA, ETV1, APOA2, DBT, PPP5C, HTR3A, PDE8B, WDR5, TUBA3D, UGCG, FABP7, CAMK1, CXCR4, RBP1, PRDM8, NPC1L1, CACNA1A, INPP5K, HOMER2, ANK3, NPPA, RNF180, CHAT, ROCK2, OGDH, OGDHL, CHRNA7, HSD17B6, GABRA5, SIX4, NR1D1, RDH10, DOCK4, BTG2, INSL5, PPARGC1B, STIMATE, KDM6B, ABCA1, PRKAB2, DCT, ACSL3, ADORA1, OXCT2, FOLR2, SCN2B, DHFR2, RXRA, CHUK, HES1, HIF1A, PC, HTR1D, MAP2K1, GATA2, TUBB3, ARHGEF2, ZP3, SLC16A3, ACTA2, GNA11, ABCG2, KCNC3, CKMT2, PAX7, NLGN2, NAV2, IL2, CAV2, SLC16A12, RAB3B, CLN6, NDRG2, ALK, PTK2B, DDC, TPM1, TRPV3, KCNA5, SUCLA2, RYR2, PRKAB1, PML, SP3, PLOD2, PITX2, MAOA, TNFSF11, CACNA2D2, RNASE3, HBA2, TUBB, SCN10A, LILRB1, SRD5A1, CETP, SLC13A5, CCN1, ALOX5, ESR2, DRD5, CCL3, FCER1G, PRDM16, GNG3, P2RY12, ABCC2, SUCNR1, CDK15, ARV1, CYBB, CDK16, GNAQ, GRM7, SLC16A1, PPP1R1B, FABP3, NCF1, STAR, NRXN2, CALM1, TUBA1A, TBR1, CYP27B1, LRAT, RFWD3, GRIA4, ACO2, AGRN, NFS1, CIPC, PDE1B, BCKDK, CALM3, NGFR, DBH, TUBB8, IHH, NUCB1, ALDH9A1, UROD, CREBRF, RPS6KA2, BTC, NR0B1, GNB5, PHGDH, SHANK1, CNR1, ATF1, SIX1, RARA, CD34, CAMK2D, HTR1B, SNCA, STIM1, ATP1A2, ABCB11, PTGFR, TUBB2A, NPPC, ASNS, VCP, ITGB2, KCNJ5, HSD17B1, PF4, ACY1, LPAR3, PDE2A, MYOG, ADIRF, SCN5A, THRB, CYSLTR1, DLG4, PLD2, NCOA1, NQO1, ADAM17, COX7A1, SLC1A6, GRM1, FOXP3, EIF2B5, OGA, VEGFA, KCNC1, PDE4B, HMGCR, TH, OPRM1, RXRB, STIM2, GSX1, GATA3, NR1I2, ATAD1, PARP1, NPY5R, FECH, BTBD9, ADRA2B, SLC5A7, OPN5, VDR, PDE11A, PTGER1, ABCC8, AFM, CALY, GRIA1, SERP1, MIP, PLA2G1B, SHH, DRD3, PRLR, CYP39A1, ITGAV, MKKS, AP3D1, OPRL1, AKR1C1, PRKCB, GAA, CX3CR1, RERE, ACADM, ANXA1, GLRA2, APOE, CAMK2B, TST, MT-CO1, CYP1A1, ATP7A, GRIN1, P4HA3, FASLG, SLC13A1, KCNK3, SALL1, MC4R, HNRNPK, TACR2, BCKDHB, GRIN2D, PRKAA2, UBIAD1, AKR1C2, BAX, NR4A2, COMT, ALDH8A1, RYR3, CYP3A4, ALOX5AP, CRYZ, NPS, RACK1, STX1B, PTGER3, VKORC1, APOH, UBQLN2, IFNG, SLC8A3, TUBB1, SCN3B, FOLR1, KCNJ14, GDNF, SHMT1, NRXN3, PASD1, KGD4, ADH4, POR, GPR37, ADH1B, HOMER1, LPAR1, COX4I1, FRMPD4, ARHGEF7, HSP90AB1, MTNR1B, VHLL, ARID1A, ACVRL1, TUBB4A, HSPA5, PPP2CB, DGKI, NCOR1, GAS6, SCN4B, CHRM3, MAP4K4, CRHR2, TLR4, ATF2, S1PR1, UCN3, RDH12, ENPP6, SLC7A11, SOAT1, ARPIN, ARAP1, COX7B, SCGB1A1, ALDH7A1, ADRA2C, LHX6, ELOVL6, SCD5, SIN3A, TPH2, PNLIPRP2, CHRM5, BBOX1, SC5D, PRPH, DLX2, ADK, ATF4, SPI1, ZPR1, STRA6, SCN7A, UGT8, ASS1, ACY3, FBLN1, LEP, KCND2, STOML2, TRPM8, CCL2, GC, SOX9, CAV3, FZD4, ARNT, CPT2, FGFR2, FOXA1, CKMT1B, WNT10B, DRD2, CYP24A1, CYP4F2, COL1A1, P4HA1, RARRES1, DHRS9, CNTN2, TMLHE, SCN8A, KCNMA1, ADORA2A, HSD17B3, P2RX2, STX3, KCND3, NTSR1, NOS1, ESR1, GRIK4, TYRP1, ACADSB, KCNJ11, RHO, SLC16A4, NPAS1, PAX2, SRI, SECISBP2, NFATC1, GABRD, SLC25A4, GABRB3, SLC25A6, HTR3B, MGAM, HCN4, SREBF1, CCL5, DHRS4, ADRB1, TUBB4B, SDHA, DARS1, SCT, ATP1A3, GABRA1, NEUROD1, SOAT2, YWHAE, RXFP4, SMPD1, GLUL, TRIM24, ABCF1, MC1R, ASMT, ADH7, KCNJ15, AGTR2, DHFR, CALML3, ALDH1B1, SUCLG1, PROX1, IL5, WNT4, GTF2H2, P4HA2, LEF1, CDH8, KCNB2, CALCA, KCNA2, CRTC1, DIAPH1, PLA2G2E, ACHE, FEZF2, HDAC2, EHHADH, JUP, NF1, DUT, CAPN3, LRRK2, GNB1, SOD1, SIRT1, SOX2, SLC13A4, RGCC, UROS, WDR77, HRH3, HTR3D, MED1, TBC1D32, SLC2A1, FMR1, SLC44A4, NRG3, MECOM, NFKB2, HTT, RETSAT, CHRM4, CDKN1A, FASN, NPPB, ITGB3, HIF1AN, PRKAA1, ALDH1A3, NR1H4, ADRB2, ACSL4, VIM, GHRL, CHRM2, INSR, SOX15, LANCL2, ORM2, PTPN2, RAB1A, SREBF2, HSD17B7, PTGER2, SLC13A3, RAPGEF2, ALDH5A1, PINK1, GRIN2A, PRKAG1, PRKCG, EGLN1, RGS19, HTR1F, DUOX2, LTBP4, PPP2R1A, GPX7, PGR, DLST, UGT1A1, EDNRA, UNC79, KCNQ1, CTNNB1, KCNA6, NKX2-1, PLP1, CES1, GRIN2C, HAP1, SLC16A5, SDHB, GABRA6, EPHA7, KMT2A, DTNBP1, PTGS2, DAB2IP, CRACR2A, CCS, HTR2A, ADRA1B, KCNA10, DLX1, BAD, PDHB, HYAL2, MATN1, NR1H2, NRGN, COX6C, IKBKE, NEDD4, CYP1A2, GABRB1, AMHR2, VCAM1, TFAP2B, OPRD1, FFAR1, CDK6, GABRG1, F2R, PDGFA, FADS1, KCNJ12, HSD17B11, GRIA2, FLNA, PTPN11, CRTAP, GRIK1, SLC6A8, IL13, NR3C2, CRY1, PLA2R1, S100G, LMX1A, ABHD6, FGF1, SEC14L6, TRDMT1, CYP4B1
Column: 5191362.f4.xlsx-Sheet1-Gene_symbol
Caption: Table S04: The analysis data of LZTB target network  Click here for additional data file

Genes (13): IFNG, ITGAL, CCL2, CCL5, VEGFA, ITGB2, TLR4, CCL3, JUN, TNFSF11, IL1B, FOS, TNF
Column: 5191362.f9.xlsx-Sheet1-gene_symbol; 5191362.f9.xlsx-Sheet1-gene_symbol_1
Caption: Table S09: Data of hsa05323 (rheumatoid arthritis)  Click here for additional data file

Genes (129): CREB1, VCAM1, HIF1A, IL1B, ADRB2, EDNRA, FABP3, MAPK9, IL13, PPARD, CYBB, HMGCR, PPARG, AKT1, BAX, PTEN, NFKB2, CDKN1A, EDN1, IFNG, JUN, TYK2, SIRT1, NFKB1, S100A9, ATF2, RARA, FOXP3, PPARA, ITGAL, NCF2, CX3CR1, GFAP, CACNA1S, NCF4, FOS, PTGS2, GNA12, CDC42, PTPN2, CDKN2A, F2RL1, CCL3, CCL5, IL10, SERPINE1, ITGB2, FADD, YWHAE, RAC2, PAK1, CCL2, CALM3, IGF1R, PF4, CAT, ATP1A1, RAC1, IKBKE, TNFSF11, LILRB1, SLC3A2, PTK2B, MAPK14, APOA2, FGF2, FGF4, IGF1, WNT10B, FGF1, CALM2, LPAR3, IL5, SELE, MAP2K1, IKBKB, NFATC1, MPO, TP53, PDE4A, LPAR1, LEP, PTGER4, C3, NOS1, GATA3, CFTR, FADS2, GHRL, RPS6KA3, TNF, ADRA1A, CALM1, ADORA2A, SCD5, JUNB, ITGAV, CHUK, CALR, S1PR1, ADIPOQ, FAS, HTR2A, EGLN1, FGFR1, PARP1, PTGER2, PDE4D, SOD2, INS, SOCS1, TRPV1, NOTCH1, CXCR4, NFKBIA, BDKRB2, DLL1, VEGFA, CDK6, IL2, TLR4, F2R, PDE3A, ARRB1, PTPN11, FASLG, NCF1, S100A8, GHSR
Column: 5191362.f8.xlsx-Sheet1-Gene_symbol; 5191362.f8.xlsx-Sheet1-Gene_symbol_1
Caption: Table S08: The pathway analysis data of LZTB target-RA target network  Click here for additional data file

Genes (557): ANGPT2, PDGFD, MUC5AC, VCAM1, SESN2, CREB1, IL17RA, HLA-DPB1, C3, CCL4L1, ZAP70, XIAP, HLA-DRA, PRF1, DUSP1, EGLN1, CTSS, GLI1, GHSR, TGFB2, SOS1, LILRA2, PAK3, CEBPB, HLA-DQA2, TRAF5, LEP, CHEK2, CCR5, RAG2, MAP2K6, MAPK3, PF4, IGFBP3, CD28, NFKB1, ICAM1, IL10, GAPDH, TRAF3IP2, TNF, FCGR1A, RUNX1, TSLP, ADRA1A, HLA-E, CTSK, VEGFC, ADIPOQ, ANGPT1, GH1, FCGR2A, LPAR1, LCP2, IL3, CDC42, IL21R, HSPA8, CCL4, GRK5, CCL25, TNFSF14, IL10RB, IL20, MAP3K2, TNFRSF10B, STAT5A, FN1, CAT, PTPRC, MAPKAPK2, RASGRF1, TLR9, PPP3CA, JUNB, LTBR, MCL1, MDM2, TLR8, IL2, PRKCZ, NFATC1, MMP9, HLA-A, PDE4D, SDC1, HIF1A, RELB, CXCL10, BIRC5, CD3G, FAS, CALM2, PTEN, TIRAP, MAPK14, MAP3K7, IL7R, CD8A, CDKN2A, CSF2, ATP1A1, CXCL6, LPAR3, CD19, BCAR1, MAPK13, LILRB1, RARA, NOS2, MKNK1, ERBB3, CYLD, CALR, CCL26, IFNGR1, MAP3K5, SP1, SERPINE1, CLEC7A, ITGAL, EIF4EBP1, CXCR6, CXCL12, CDKN2B, TP53, ITGA2B, FCGR2B, ADRB2, CSF1R, IKBKB, FOSB, FGF4, PFKFB3, CD247, CR2, OSMR, BAK1, CCL21, IL21, RBL2, HSP90B1, CFTR, ACP5, CACNA1S, SMAD3, GADD45B, ICOS, CXCL2, STAT4, NOS1, ENO1, MAP2K7, KDR, PGF, ITPR2, FHL1, PPARG, SIRT1, RPS6KA5, RAG1, BMP5, STAT5B, HGF, IFNLR1, MAP2K3, SRC, MMP3, HLA-DRB3, LCN2, TRAF6, CDK4, PDGFRA, BCL3, FHL2, TGFB3, CCL2, CHUK, MAP3K11, TNFSF13B, FCGR3A, TICAM2, IL12A, ADORA2A, PTPN6, MAP3K3, GFAP, TAB2, INS, TLR5, TRAF1, CASP7, CD47, CALM3, SOCS1, IGF1R, DDIT4, CCL3L1, ITCH, HLA-B, IFNG, IFNA1, SCD5, TNFRSF11A, VEGFA, IL4, PDE3A, EGF, VTN, NR4A1, TNFAIP3, CCL7, RELA, IL5RA, CXCR1, S100A8, IRF1, DAXX, OLR1, NFKB2, IL1R1, JAG1, IL15, IL17C, IRF3, CD14, TSC1, MMP13, CCL28, BCL2L11, FOS, CCL18, IL6R, IRAK4, RORC, TNXB, LPAR2, CTLA4, IL17D, TNFRSF1B, CD86, EDNRA, HSPA1A, ADIPOR1, STAT3, LAMC2, RIGI, ERBB2, TGFBR1, KITLG, MAP4K3, IL12RB1, ELAVL1, SOD2, BMP4, MMP1, GHRL, PIK3CA, ITGB1, PLAU, IRAK1, PPARA, STAT6, IL23A, CXCR5, CD40, BCL6, BCL2L1, IL2RB, ITPR3, RAC2, NCF4, LILRA3, ITGA6, GNA12, IL12B, F2R, PRKCQ, IL13, CTSD, BMP2, PERP, BDNF, SPP1, HLA-DOA, TNFRSF1A, IL6, CCR3, IL1B, CFLAR, PTGER2, PLA2G4A, CREB3, SFTPD, CCL13, COL2A1, JUN, CCND1, CUL1, IL17F, BMP6, NOTCH3, HLA-DMA, CXCL1, IL17A, YWHAZ, TAB1, MAP3K1, TNFSF13, MITF, CDKN1B, CD3E, TIMP1, PARP1, TNFSF10, PDCD1, CCR10, CCR9, CCL3, GADD45A, RAC1, GZMB, IL18, GRK1, CASP8, MAP3K14, ITGB2, IL2RG, FOXO1, IL19, ATF2, MAPK8, RPS6KA3, IL17B, HLA-DQB1, INPP5D, LILRB2, MAPK1, TYK2, FLT3LG, CASP3, CCL5, BBC3, CXCR4, RPS6KA4, CTSB, MYC, TLR1, ITGA1, NFATC2, HSPA1L, ITGA2, IL10RA, TAP1, IL6ST, LTB, FADD, MAP2K1, HLA-C, TLR2, CDK6, CXCL8, PKN1, KLF2, IFNK, OSM, IRF4, IL18R1, HMOX1, CCR1, RBPJ, FASLG, OSCAR, NFKBIB, VWF, ABCC4, ELMO1, CDK1, CXCR3, IL11, TNFSF11, CX3CR1, PTGS2, HLA-DRB5, CDKN2D, SELE, TNFRSF11B, MALT1, PIK3CD, MARCO, IGF2, CSF1, PIK3CG, MAP2K4, RIPK1, S1PR1, CX3CL1, CXCL16, CCL22, FOXO4, NCF2, HMGCR, TLR7, CXCL9, GRK6, CXCL13, TNFRSF13C, NOD2, CD80, SRF, ITGAV, FCAR, IL2RA, LY96, FGF2, ADIPOR2, PAK1, FOXO3, IL27RA, RASGRP1, CRK, PRL, RAF1, FGF7, MMP14, CSNK2B, IFNL1, AREG, IFNGR2, CCL8, IL24, BRAF, PIK3R2, IFNA13, YWHAE, FCGR2C, CSF2RA, CCL4L2, CALM1, CCR4, CXCL11, TNC, CCL23, TAP2, TGFA, TGIF1, DLL1, CCR2, GDF5, HLA-DRB1, LTA, FCGR3B, CCL17, BAX, ITGA4, IL9, TREM2, HLA-DMB, AKT1, GATA3, IBSP, IL7, NFKBIA, TEK, FLNB, CCND3, MAPK9, GRAP2, TGFB1, BLNK, PTPN2, PTK2B, PIK3CB, SOCS2, FGF1, ATM, TBX21, PTPN11, BECN1, EDN1, LIF, IL1A, CD82, FGFR1, CD4, CDK2, ARRB1, CCL20, IFNB1, MET, FLT1, IKBKE, MBL2, NOS3, PIK3R3, CDKN1A, CXCR2, CYBB, MYD88, CD209, STAT1, NFKBIE, INHBA, CORO1A, CTSL, MRC1, HLA-DRB4, IL22, THBS1, ORAI1, COMP, FLT4, VEGFD, DUSP6, RAB8A, JAK1, IGF1, RAP1A, CISH, HLA-DQA1, CCR6, S100A9, BCL2A1, IL23R, IL5, NGF, CYCS, FOXP3, BCL2, CCNB1, TLR4, ZFYVE9, PPBP, TYROBP, TF, PDE4A, EGFR, NCF1, MPO, NOTCH1, JUND, IL9R, BTK, CD40LG, IL4R, CD44, GRK2, SOCS3, TNFRSF10A, TLR3, XCL1, EREG, PTK2, IRF5, AHR, HLA-G, CCNA2
Column: 5191362.f3.xlsx-Sheet1-Gene_symbol
Caption: Table S03: The pathway analysis data of all RA target genes  Click here for additional data file

Paper: PMC6354157
